Gene lists read by software from the paper's tables and supplementary files (Rummagene). Names were converted to human gene symbols, whatever the organism studied; row order is not kept.

Genes (572): SLFN14, ZNF497, LY9, BBIP1, SPIN2A, SIRAL1, EPB41L4A, LIMK2, VASH1, IL10RB, PCGF2, SOX30, ABCE1, ACO2, MAMDC2, PSMC1, SPATA31H1, MAP3K20, EPHX1, MKNK1, GNG3, SLC5A10, TIMM9, DDTL, LRRC24, STARD4, PMPCB, PAPSS2, RHOBTB2, WDR24, ORC4, FBXO31, MYCBP2, PDHX, NAPEPLD, METTL25, STBD1, KPNA1, TSSK4, SLC25A5, CEBPZ, UQCC3, AGK, ARHGEF39, EIF2AK1, WDR46, M6PR, SLFNL1, GATC, MTMR7, KRR1, LANCL2, DPP3, PLPP1, BAIAP3, ACMSD, CFAP157, KCNMB3, SLIT1, AHNAK2, ZNF57, NKAPD1, TOPORS, SMURF1, PEX10, TMEM86A, CDKL1, CCAR2, HNF1A, CBR3, CACNA1C, C3orf18, PGM3, PIK3CD, CRYZ, DNAJC16, ZACN, SNX11, ZNF571, PAX6, ASB6, RXFP2, LRIG1, GNL1, ACAT2, PCED1B, LGALS8, BMP8B, JAKMIP2, PITPNA, TSPOAP1, IDI2, DONSON, HNRNPU, ILK, LRRC75A, PLCD4, PHC1, BABAM2, ADAM17, THAP3, GPAT2, TMEM91, MORC2, CPT2, CCDC157, CSAD, RUFY2, GPSM2, MED31, STUB1, A1BG, NIT1, NANOS1, ARRDC1, C22orf15, ZSWIM8, S100A1, SAMD11, SQSTM1, ELMO1, WIPI1, SNRK, SRRM5, C22orf23, ZCCHC14, CNNM4, APMAP, KMO, USP49, SZT2, RABEP1, RSPH9, DIPK1B, SYNC, SSB, PPIL6, DMTF1, SLC25A35, LYRM2, RBM15B, ANKRD13A, TMEM120B, CA6, ACOT2, PTGR1, LRTOMT, UCHL5, SLC35B1, LMOD3, TTN, TEX10, CGREF1, MRGPRD, OTULIN, GOLM1, CNP, ANAPC11, TBCE, TFIP11, CASP6, ADAM22, ATG4D, BCL2L12, POLR3G, VIM, ABHD1, RER1, PHKG1, RAB6B, PSMB8, CASKIN1, TRNT1, SLC5A2, ALKBH5, TADA1, SDCCAG8, OXCT1, FOXP3, MED4, C1orf56, HBP1, WDR83, KANK3, ZBTB20, ZNF227, VPS4A, MMP24, CDK4, ANAPC10, KRI1, RFC4, DNAH11, BTD, WDR54, LEF1, EIF2AK4, NAB2, CTBP1, PSMB7, COX15, KAT5, MTRF1L, POLR2E, IQCH, KBTBD7, ATP2C1, NEIL2, CACTIN, STARD5, POLR3H, C1QL3, TMEM179B, WDR33, H2AC15, GMPR2, LPCAT3, PITRM1, DIPK1A, VGLL4, RAVER2, TOX4, THADA, MCM7, PDHB, PRR19, LSMEM2, CDC25C, JMJD8, IPO9, ZNF3, CCNA2, SLC7A6, CEMP1, METTL21C, SLC2A12, TSPAN31, ZBTB11, C6orf120, ZNF710, PKD2L2, PRPF40B, CALHM2, ATP1A1, SLC39A1, TSSK3, OPA1, CCDC73, DND1, TLDC2, IL24, SLC46A1, CCDC85C, UBOX5, EPB42, HIGD1B, USP54, GTF3C2, GAPDHS, SGSH, CD27, ANKRD37, MTMR2, SLC25A38, TESK2, PXN, GLB1L, SRR, B3GALNT2, SPNS2, MYO19, TUBGCP2, HYI, NIFK, LDLRAD2, SNAPC5, FUCA2, PAN3, MED1, VPS13A, PODXL2, RNF34, AGAP2, ADCY7, TMEM220, PUSL1, TOR1B, PSMD7, SHC1, SATL1, WRAP53, PINK1, SANBR, SPAG5, JMJD4, ERAP1, TMEM140, ZNF32, FAR2, ZSCAN16, EXOSC3, GFM2, LIMD1, PPP6R2, MMEL1, NID2, MMS19, TOMM20L, TSSK2, DALRD3, GLT8D1, WDR6, NPB, B3GAT2, ASB14, CLN5, MAP3K3, CFAP410, OPRM1, SDR39U1, NTMT1, HSD17B1, CCDC38, FUZ, TXNDC17, NAALADL1, MAL, NR1D1, CHADL, SMAGP, ISYNA1, FZD4, HMGN3, MRPS18C, ERCC1, RANBP1, EZR, GBA2, PHKA2, PRG4, B4GALT1, LCTL, METTL3, ENDOG, USP50, USP3, TMEM97, IFT38, POLDIP2, SPAG8, ABHD15, GLS2, STAG3, STKLD1, WDR38, SYCP3, AFG3L2, ASCC1, ALX3, DENND4C, IFT20, CIDEB, UBXN11, ESRP2, INTS11, CRTAC1, TUBGCP4, WHR1, GLIS2, NUP88, GCFC2, SMIM19, TP53TG5, FOCAD, DUS2, METAP1, ZNF232, CACNA2D2, RECQL4, BBOF1, CFLAR, MRPS25, MSMP, BCCIP, RIOX2, TXNRD2, TNRC6C, MAP2K1, ABHD2, MMP19, CCNE2, RPAIN, SPG11, FAM219B, OAZ3, SCP2, DCAF1, SEMA4G, CEP295, MATN1, IL17RB, MTMR10, SUPT4H1, MCTS1, HDAC7, CENPU, RNF157, MTERF2, ACVR2A, TRAPPC2, SFT2D3, ENTPD1, RLIG1, ARG2, TMC8, DEXI, AP4B1, STXBP5, RPL10, CERS6, ARSB, FANCA, BRICD5, IPPK, MTOR, TRPT1, ILF2, TPT1, NPRL3, SLC24A5, GLIPR1, SMPD4, TOE1, SPNS3, RNASEH2C, SLC25A32, ANGPTL6, CARD14, GORASP1, TRMT2A, THEM5, CALML4, ZNF7, ACAD8, LMO7, CNOT1, SEC61A2, NCAPG, TSC22D1, VCF1, DOK4, SYVN1, DNMBP, PPP2R5D, NOP9, CENPO, CHD6, ATP1B1, BACE1, DBP, CMTM4, SRSF9, MEA1, GDF11, REV1, ECHDC1, TMEM132A, POM121, IFT172, ELOA, NUDT17, TMEM150A, CP, ADCY3, MCM3AP, MTHFD1, SCAND1, SLC7A6OS, BRF1, DEDD, CFAP73, C10orf95, TCTN1, JAM3, RABGEF1, DOP1A, RAB41, FAAP20, MUTYH, EFCAB14, SELENOP, RELL2, PPIL2, MCMDC2, PSMC3IP, NR2C2AP, DGAT1, TAP1, MAP3K12, DNAAF1, FAM120AOS, APOM, PRR3, INCA1, PTRHD1, ANXA9, SVBP, SIK2, CD81, SERINC4, CCDC183, PAXIP1, KCNAB1, TMC6, TTI2, FANCD2OS, PTPMT1, UXT, CGGBP1, ELL3, ARMC5, CTNS, JOSD1, CD244, MTIF3, DHX32, CEP250, ERMAP, MXD3, ALG1, CYB561D2, GABPB1, MAP3K15, MRAP, SH3BP5, GPR68, WDR5B, MDM2, ANO8, SPDYA, FNDC8, PRKAR1B, SLC48A1, DNASE1L1, SPOUT1, CNTD1, C19orf44, CYP2R1, IL21R, KHNYN, RMP64, APH1A, FGD1, PIGF, C1orf167, DGUOK, PFKM, RUSC1, EML5, NOP14, RNF123, TCP1, AP1G2, FANCI, XRRA1, DHRS4, RASSF1, CABP7, H1-4, DNAJB7, ABHD16B, TVP23A
Column: 41586_2019_1236_MOESM3_ESM.xlsx-S12_RVI_clusters-Cluster_4
Caption: We followed **1**  This file contains Supplementary Tables 1-29 and 32-40 – see Supplementary Information document for full descriptions

Genes (376): YEATS2, PCYT2, CDKN2A, IL1RAP, MYH14, VDR, PAPPA2, CADM2, THBS1, C1D, MYBPC2, SENP8, KCNC4, KCTD13, MCU, NR6A1, KIRREL1, DGKA, CPA5, MAGOHB, ANKRD34A, TLCD2, CHL1, NUDT16, CYP8B1, ADGRG4, EXTL2, RFX2, DENR, FKBP1A, KIF4A, DNAJC6, MUC3A, BCS1L, VTN, PDE1B, KIAA1549, ELAVL3, SNX4, VCAM1, UBAP2L, RBFOX2, SLC25A42, CREB3L1, KCNK10, CLIC5, CERK, SNRNP35, NUGGC, PPBP, ZNF57, TTC9B, LAMC1, PCOLCE, DTNA, ATP1B2, PITPNM3, COL11A2, THG1L, TMEM44, ITGB7, TRPM4, ARPP21, ECHDC2, LCT, STK25, CDH6, TSPAN16, PIEZO2, SLC4A4, SOX6, SCNN1D, ABCA5, SBF1, SYTL4, PIK3IP1, CHST3, TRPV4, NUMBL, EIF2D, IL15, TMEM86A, SEC14L3, BCL2L15, PYGB, NALF2, PTPRCAP, SORBS2, MYO3B, DDB2, CNNM4, MUC2, LAMA3, FOSL1, CPN1, DCUN1D5, POLR1H, ITIH4, AGRN, SRRM4, AKNAD1, CPNE9, GHSR, PTPRD, CD99L2, OBSCN, SPRED3, UNK, KLHL8, THRA, EPHA5, HCN4, GPR65, RPP30, CD40LG, LGALS3BP, SLC25A38, NIPAL4, ACSF3, TMEM192, SGSM1, KLHDC8A, PRELP, CCND1, NEDD4, IL13, SIGLEC1, CUX2, CSF1, IDUA, SPATA31C2, SERPINE1, NEXMIF, PLXNB1, KBTBD12, SLFN14, KIF3A, ELFN2, ALX4, SLC45A4, FUCA2, HNRNPUL1, GRIN2A, HR, KLF5, INPP5J, POLA1, KIF14, SAA2, DISP3, IL31, GRIK4, PABPN1L, ING5, SOX5, NRG1, MOBP, RUNX1T1, CXCL8, UFC1, TIGD5, PXDN, ERBB4, TRDN, MPDZ, TICRR, DBF4B, SOCS4, ADCY2, RP9, SEPSECS, SMDT1, KIF7, SYNPO, SRRT, FXYD3, UNC79, TBCD, CARD14, TNFRSF10B, LIMCH1, PLEKHH2, UNC13A, CSMD3, CNPY2, RAB12, CD209, C19orf33, TULP3, CECR2, DAGLA, FAM221B, ATP4B, BEX3, ANKRD24, TMEM41B, TMPRSS4, MKI67, EYA3, ARMC10, RAPGEFL1, CCDC60, EGR3, NOL4L, USP2, RSAD2, MYO18B, PRDM16, FOXH1, EXD3, LENG9, F12, ALCAM, S1PR2, ZNF25, DCT, PF4, ASPM, PLEKHB1, STK36, MAL, BMAL2, ZNF503, UNC5D, UQCC2, TXNL4A, EEFSEC, HMCN1, SNTB1, ETV1, NEK6, RBM43, PLAA, INTS3, PKHD1, PRICKLE2, DMBT1, LAMA4, ENTREP2, SHE, PTPRT, CFD, UQCC3, KCNMA1, ZNF106, FBN3, RRP1, SLC25A4, TP73, MYO7B, MCM3AP, RAD18, PLEKHS1, KNL1, MAMSTR, MAP9, ESR2, MAP3K3, OTOF, CNTLN, ZNF862, AEBP1, POLR1C, PAF1, PITX2, LEPR, SGSM3, MAP2, NRXN1, IFI44L, FASLG, TRMT2A, PTPN9, L1CAM, HOXA10, SPATS2, FAM168A, MAPKBP1, FRAT2, GCOM1, ALDH5A1, RAC1, MLF1, PTPRM, KIAA1549L, TOR3A, IGFBP5, FAT1, PGAM2, C2CD2, PEX14, ARHGAP6, OLFML1, LZTS3, ACADVL, CACNA1G, C2, TMED9, RTBDN, IGF2BP1, FBXO31, POLD3, SPTA1, ZKSCAN4, CCDC183, PRKAR1B, DMD, PRELID1, TRIM41, MN1, KAT2A, MEX3C, CCDC142, ALPK3, ZNF319, PACSIN2, CASP14, NAT9, SOX11, LRRCC1, NECTIN2, OSCP1, HCN1, GFRA1, PPP2R3C, ABHD16A, WDFY2, LRP1B, IL21, EFCC1, KSR2, ABCA6, TIMM29, KIF5A, CEBPB, CHIC2, CLEC3B, OR11H4, METTL6, EDNRA, ADGB, SEC24D, LRP4, BCAM, NUP155, IFNGR2, NFIB, SEMA5A, MAGI2, ERCC2, HSD3B7, HSPB6, ROM1, SCUBE2, TIMM9, KIF26A, KCNC3, DNAL1, ZDHHC3, ROBO2, TRPM6, LONP2, BCL11A, CACNA1E, C21orf91, DGAT1, HIGD2A, BNC2, TMEM63C, GOLGA8H, SEPTIN4, THUMPD1, CALN1, ADAMTS7, OLFM1, STXBP4
Column: 41586_2019_1236_MOESM3_ESM.xlsx-S13_RVI_IR-Attribute
Caption: We followed **1**  This file contains Supplementary Tables 1-29 and 32-40 – see Supplementary Information document for full descriptions

Genes (70): SERPINE1, BTD, CXCL8, SLC35E2B, CXCL10, IL17F, CCL5, FGG, ORM1, CFHR5, C9, UMODL1, SERPINA1, C1S, C3, CDHR5, CCL4, CFB, LSM8, TGFB1, TCAF1, KITLG, CYGB, SERPING1, CLU, ITIH4, APOE, FGA, XBP1, C5, KIAA0825, NHERF4, SERPIND1, SERPINA3, ARHGAP23, CFHR1, VTN, C1QB, PANX3, SAA1, NPHP3, SPEG, NAAA, ITIH1, CFI, LRG1, SAA4, IL6, ITIH3, SERPINF2, HP, OIP5, ASXL3, TASOR2, C6, C2, SYNPO2L, FGB, EPHX4, PLTP, HSD11B1, INTS9, IL21, FCN3, ELN, IL18, C1QC, FCN2, CSF1, PTGIR
Column: 41586_2019_1236_MOESM3_ESM.xlsx-S18__RVI_EL-Attribute
Caption: We followed **1**  This file contains Supplementary Tables 1-29 and 32-40 – see Supplementary Information document for full descriptions

Genes (1400): POLG, ARL5A, KYNU, RAB6B, NUP93, ARHGEF7, WHR1, ACTR3C, RPS25, ABRACL, NSMAF, SNN, ATG16L1, FAR2, CEP295, PADI2, CRAMP1, SHMT1, CIMIP2A, WDR83, CCDC142, KRTAP16-1, CDC73, HTRA2, ABRAXAS1, CNOT1, TMC6, TMEM65, ATXN10, NBPF10, SACM1L, FCRLA, PHIP, TRNT1, PPIL2, BMP8B, ZDHHC17, FCGR2A, CALD1, KRR1, SLC12A6, SLC39A1, SH3GLB2, YLPM1, BMP6, IDE, RAB41, SSBP2, ATXN2, SAC3D1, KCNAB1, SLC25A35, PSMD3, GRIA1, TXK, CLDN18, PPP2R2A, PRB1, DNAJC16, SCT, CTBS, ARHGEF39, ZCCHC14, DNAJC14, TUBG1, NUSAP1, AXL, SNTB1, KNG1, P4HA1, PUSL1, PRKCD, ORC4, NXF1, IL6, ATP1B3, MIF4GD, TNIK, HAS1, PIK3CD, AGMAT, ANKRD6, BCL11A, USP36, ERCC1, ZRANB1, THAP3, TAF2, CDC25C, ANKRD61, MMACHC, LGALS8, PUM2, BBOF1, GNA14, ETS2, ELOVL5, ZNF513, IPPK, ATAD1, TFRC, ENDOG, RLF, VSIG10, PTPN22, PLA2G2F, USF1, SRR, DPP3, PLEKHJ1, CCDC179, SCFD2, DROSHA, OCIAD1, MTFR1L, TENT4B, TGFBRAP1, MFN2, FBXO40, NAPG, AP1S2, CD86, PURB, RFC4, SAMD8, ADGRE1, DTX4, APH1A, TMEM138, TMX4, HSH2D, YPEL1, PARP8, TAMALIN, JAK3, NKIRAS1, NUTM1, DGCR2, PAK4, NR1D1, PANK2, RBM5, SPATA25, OTUD5, SLC7A1, GGTA1, TPP2, KBTBD4, C6orf120, TSPAN31, CEMP1, USPL1, CALHM2, CAMK4, ZNF678, PHF10, NELFCD, CHML, IGHMBP2, CDK4, CMTM4, ARMC5, SRGAP2, PLA2G2C, TMOD1, HPS1, UPK1A, DNAJB6, PRPF40B, UQCC6, SLC7A10, SYNGAP1, CNTLN, CORIN, ZNF319, TP53BP1, YWHAQ, TFIP11, PER1, CHADL, C10orf105, ABHD16A, PRB2, STON2, LMOD3, TTC36, BAIAP3, NRF1, GBA2, MCM3, DCTN5, APMAP, MCFD2, WRAP53, RPAP1, CATSPERZ, NOL3, IL24, CABP7, APRT, AVIL, PLCD3, SYNC, ABHD2, GCLM, PHAX, PPP2R1A, NTN3, TCTN1, PLAA, PYROXD1, TAF10, VASH1, POLR2F, RBM47, ESYT1, JMJD8, KIF13B, UBE2J2, AHCY, CNOT3, NMNAT1, SVBP, PPP2R5D, SFT2D3, ATOSA, HLA-DMA, NOP9, GLIPR1L1, RFX5, NR1H3, AFG3L2, CYB561D2, EXOC2, TP53TG5, HPCAL1, SDAD1, INO80E, MAMSTR, PDE4DIP, BAZ1A, ACTR6, SETD6, NPRL2, SATL1, ZNF385C, MLXIP, ZNF184, ZNF417, PHETA1, KLHL25, LY75, RABAC1, SELP, POLR2H, DENND1C, ZNF862, MAP3K20, FASTKD2, ZNF664, MAX, PFKM, CRYZ, SNX22, FANCI, FAAP20, GLB1L, XRRA1, ST8SIA6, RARG, ATP5PF, VPS4A, GGH, INF2, MAGOHB, RELL2, GRK4, TAP1, BBS1, CCDC38, CCDC78, TTC16, ALAD, LSMEM2, TRIM5, RAP1A, PHF23, RALBP1, LIMK2, PAF1, COX19, ZNF484, PTCHD1, FOXP1, HAS3, TRABD2A, ZSCAN12, WDR4, THAP9, KRI1, LPIN2, TOMM20L, PDCD11, EPB41L4A, STYX, CRTAC1, ESF1, PABPN1L, SLC48A1, CNPY3, CD300A, SPAST, DHRS4, PHKG1, HPCAL4, TBC1D10B, EME1, CFAP73, PGM3, CFAP126, RMP64, PSMC3, FBH1, MUC12, TMEM86A, MMP19, PHLPP1, SNAPC5, LMO7, CCDC157, SIRT3, PHLDB1, MRAP, GRPEL2, ACAT2, GABPB1, BUD23, RASGRF2, MED1, THEM5, LRRC57, CACNA1C, PHF3, MKRN2, FEZ2, EMC10, CD3G, TRIM52, SPIN2A, RAB43, MCHR1, SLC20A2, HNRNPU, CSAD, TUBGCP4, FCHSD1, RBMS1, BICRAL, SLC15A2, STBD1, SPNS3, KCNK12, KANK3, TAB3, PRRG4, NDUFS3, PHAF1, MFAP4, CUL2, CCDC14, MSTO1, ADCY3, CACNA2D2, IFNGR1, STRADB, RPA1, HEXD, SMARCD3, TMEM97, ANKHD1-EIF4EBP3, ANAPC10, SPINDOC, F13A1, TMEM140, PDZD7, ADGRG1, H1-4, THOC6, ZNHIT3, LLGL2, CTBP1, ZNF628, PRUNE1, CCDC83, ANKS1B, CPT2, TRAM1, MAP3K7CL, MRPS12, ABHD16B, SLC5A10, RIOX2, PPIP5K2, KIF3B, SNAP23, IPO7, HDGFL3, EDEM2, CD68, SYNJ2, MAP3K3, TAF5, POLE4, MAP3K15, ALPK1, MRNIP, MGP, CUL1, POLA1, P2RY2, SLC25A1, FAM90A1, FZD4, ENO4, GDF11, FAM120AOS, RBL1, C1GALT1, RELCH, KCTD15, CA6, HMGN5, CREB3, RBM15B, CREG1, SLC36A4, LIMD2, ECHDC1, PADI4, CDK6, CDS2, CP, VPS37D, SH3BP5L, SMAGP, TRO, BCL2L12, ERO1A, CC2D1B, ATP6V1C2, ZNF585B, ANKRD13A, HEATR1, LANCL2, CAPN12, USP5, RNF220, FAN1, PUS7L, MYRF, BCCIP, MAP2K1, FKBP2, TUBA1A, B3GALNT2, EVI5, SLC40A1, B4GALT3, SSB, USP50, OGG1, SNAP29, H2AC15, ADPRM, ERAP1, ATG4D, PIGQ, CCNA2, MAF1, CASP6, SQSTM1, PAX6, TMED1, HBS1L, B3GNT9, IFT140, CCNE2, RRP1, LRIF1, C15orf40, POLR1G, EIF2AK1, DIPK1B, KIRREL1, NCALD, ARPC4, ZNF219, ANXA9, OAS2, CENPN, NCAPH2, PCYT1A, KIAA2013, CKAP2L, NPRL3, ILK, ARFGAP3, SLC46A1, SDR39U1, RBM41, IFT20, APOBEC3F, STUB1, PPM1L, CNTD1, INTS8, C22orf23, LRTOMT, INCA1, RBM12, SCAND1, ARHGAP17, BACE1, C1orf167, UGT2B11, OLA1, PRKAR1B, NRG2, LANCL1, PDCD4, FSD1L, CLDN7, DCAF1, PIP5KL1, VHL, SARM1, FHIP2A, PIM2, CKAP2, AOPEP, GAPDHS, MAPDA, RBIS, PEX10, FNDC5, ZC3H12D, ZNF76, WDR1, RPAIN, CFAP77, LARP7, OR1K1, UBR3, SYN1, GPER1, AVL9, ALOX12, CSRP3, RFX2, GNL2, USP54, TOP1, BRMS1, GARIN5A, GIMAP1, IL10RB, SEMA4G, TBCE, NCAPG, REPS1, ARSB, SLC2A12, GAL3ST4, STMN1, EXTL2, ZFYVE1, TUBA8, SOD1, COG1, HSPA1A, DIS3L, SNTA1, SKIL, ASCC1, NR5A2, VPS72, ARHGAP20, ATG3, POLDIP2, RPL10, MCM7, DOK4, KIF3C, WIZ, ARG2, ANGPTL6, HDAC7, TRIM33, BTN2A2, PLTP, JMJD4, TOX4, NT5DC2, RNF39, RAD17, ATP5PB, STS, FCRL3, KIN, ABHD3, SUGP2, TOR1B, TRIM15, FAM219A, POLR3B, C10orf95, CCAR1, KIAA1328, PLCD4, DEDD, ATXN7L3B, HBP1, TFDP1, TXNDC17, SAMD11, ZNF48, IL17RB, CCDC71L, TRMT6, TMEM268, FIS1, CD47, DNAJC7, PP2D1, TADA2B, KIF20B, NOSIP, SLC7A6, CCDC7, CARD9, VPS39, PPIL6, DHFR, KPNA1, GK5, GLIPR1, EML5, SHKBP1, ZFAND1, PSMB8, M6PR, MED31, MSH6, TMEM120B, C1orf56, ZNF267, DHX37, PAPSS2, SIN3A, CCR2, RBM28, GSR, CRB2, CLASRP, RGS6, GDAP1L1, DOCK9, PDHX, RER1, MYO6, ZNF75D, HYI, AEBP1, PSMD5, KBTBD13, GOLGA7, ATG7, CARM1, ACVR2A, SOD2, KLHDC8A, FAM168B, SMG9, ABHD1, SQOR, UBE2S, DONSON, DDX28, ZNF770, PLA2G4C, ASB6, CROCC, MYO19, CRIPT, NPDC1, VAV3, HADHA, CPSF6, REV1, PKN3, MESD, LDLR, ZNF568, RAF1, MBLAC1, PODXL2, TBC1D10A, LTB4R2, AGPAT3, POLR2E, HOMER3, SHC1, SLC49A3, TIMM9, PPP6R2, NEK1, TGFB1I1, ARHGEF17, BACH2, AGTRAP, SRSF9, CDKAL1, AHNAK2, SPATA31H1, SAMD12, SLC18A2, MXD3, NKAPD1, BCL10, RNPEPL1, METTL5, ICAM3, SNX20, AOAH, LRRC24, DAB2, WDTC1, DIS3, CSRP1, CDK5RAP3, CLASP2, PPIB, URGCP, ABCE1, FCHO1, NAAA, PNMA8B, CLK4, C1QL3, PCGF2, MEMO1, NFKBIZ, TSLIG3C, MMP24, MLC1, RFXANK, A1BG, BBIP1, TUBA4A, HSBP1, NBEA, GOLM1, FNDC8, DIXDC1, ATG2B, NTMT1, GNAL, SP4, SEH1L, SZT2, GYG1, GNL3L, PTPN12, TFAP2E, SMURF1, DNMT3L, EZR, DCBLD1, FCRL6, CGGBP1, MAT2A, FOXN2, INPP4A, YES1, FUT8, TMEM50B, WDR24, ZNF710, PCSK1, ZBTB40, TOPORS, DNAAF1, RSBN1, FLRT1, TOR1A, SLC5A2, LPCAT3, SACK1A, CLUL1, DRC3, AGK, PIBF1, DHX32, H1-3, CATSPERH, FMNL3, CCDC88C, CENPO, EIF1B, CHRNE, ANKRD37, MDM4, DHRS1, NIBAN1, CYSLTR1, ARIH2, PCED1B, CIB1, GNL3, NBEAL1, ANKS1A, IL4R, CCDC82, ABCB5, PTPMT1, C19orf73, PRG4, S100A11, INTS11, NUDT17, ZNF266, PPP6R3, NNT, FBXO34, LRRC75A, TSR1, GADD45A, DLD, ADAT2, ZSWIM6, COASY, C19orf44, B3GAT2, PPT1, ABCC4, MMEL1, CAMK2N2, ZNF7, SYMPK, GALNT6, UBR1, RAD9A, EGFL7, TNRC6C, ZC4H2, LTBP3, FLAD1, EIF3F, TIMM17B, GNL1, ATP10D, SERHL2, EIF2AK4, GFI1B, OAZ3, NOS3, RABGEF1, FAF1, NAPEPLD, ZCCHC2, PAXIP1, CPNE1, SC5D, BRICD5, SF3B3, ZNF490, N4BP2, MPND, KIF4A, LGALS12, RABEP1, UBXN7, SNX4, MPDU1, PDHB, SUPT7L, PPP2R2B, RAE1, HHEX, SLC25A4, RRN3, UGP2, SERINC4, WASHC3, PLEKHM3, GLRX, BCS1L, SPIDR, XRN1, LY9, BUD31, RIPOR1, PRPF31, SNRNP200, CNP, CASKIN1, PSTPIP2, CASP10, RSRC1, TMEM179B, FUS, F12, ARL6IP6, SCP2, PSMB7, C19orf33, CPSF4L, LINGO3, DUSP14, AHR, TNFSF10, HLA-DPA1, GGCX, IL4I1, MISFA, IPO9, NOL10, THRA, KLHL18, HAUS3, PRX, CCDC77, ENOSF1, BRD3OS, SLC43A3, AP1G2, MBD4, CENPU, FANCA, RRM1, PGAM2, MPHOSPH10, PI4KB, CCDC68, ACMSD, RAB30, NIPAL1, RHPN1, TTI2, LRRC34, USP11, MTIF3, ORMDL2, NDUFA10, LCTL, THEM4, DOP1A, SLC39A10, TLDC2, NHERF4, TUBGCP3, SELPLG, GLT8D1, CXCL16, DMXL2, ZNF404, POLR2I, IRAK2, PRR19, RANBP1, VOPP1, VGLL4, TEAD2, HARS1, MTMR14, KIF9, CCDC183, SRRT, NINJ2, DUS2, ATP2C1, MARK4, CEMIP2, AMFR, ZNF398, ZNF281, SMC3, TAF6L, RPS27L, ZNF57, STRIP1, ERI2, TARBP2, CPQ, KLRG1, NR2C2AP, METTL3, ATF5, EEF2KMT, EPHX1, PACS1, SEC61A2, LRBA, CFAP410, ZNF296, E2F5, ACOT2, MCRS1, LDB1, RC3H1, ASB14, TRPT1, ERMAP, SRSF4, CEBPB, ACO2, DDX21, ILF3, LIMS2, CALML4, WASF2, SRBD1, ELL3, ZCCHC3, RANBP10, SIRAL1, EIF4G3, UQCC3, FOXP3, PDCL, SCML4, TSSK3, TUBGCP2, KANSL1, CLN5, ABCC5, CCDC121, STAG3, ING5, H2AC21, DNAH17, MX1, RAB6C, ARVCF, SNF8, CLVS1, SMPD4, JAM2, PHYH, KIF7, LRRC61, TMEM214, ZNF831, RAB10, NAA35, LDLRAD2, GLIS2, FAM110A, C2orf15, TOE1, SYVN1, NOP56, RAB8A, STARD5, CCDC174, GLE1, MEGF6, STX16, CTNS, PKMYT1, PRKCH, OMA1, RFC2, PHC1, C3orf70, RAVER2, ADPRH, CEBPZ, C3orf18, SERPINA10, RPL35A, GDF9, TIGD7, SIDT1, LAX1, DND1, GATC, SPNS2, SLC4A5, TRIP13, RBM33, TENT5C, S100A1, P2RX1, SYCP3, SNX6, ENTPD1, F10, TVP23A, PINK1, DUS3L, IFRD1, PPP2R1B, PHF2, BANF1, ZNF780A, ARMC7, DOC2A, NR1I3, NANOS1, ZBTB20, APOBEC2, MAGED2, SLC5A6, DNAJB7, USP49, AARS2, PRR29, RBM3, CTNNBL1, ZNF497, IDI2, PBX3, FOCAD, KIF24, NIT1, ZYG11B, GORASP1, OR2H2, TMEM184A, MRPS25, EIF1AX, RNF34, KBTBD11, DNAH3, SNAP47, DELE1, MAP3K12, DNAH11, MCTS1, PGM2L1, TMEM150A, TMEM132A, HROB, ITIH4, CERKL, VCF1, ERBB2, AJUBA, C22orf15, DCAF13, MYBL1, INVS, STN1, MPG, ANKRD39, ALDH5A1, KXD1, MCM5, TRA2B, ZNF576, ALG1, ARFIP2, MCCC1, MGST2, LRRC37B, TMEM9B, PHETA2, ALX3, SBF1, MPC2, E4F1, FBXO38, UIMC1, PARP9, FOXH1, LY6G5C, MAML1, SLC7A6OS, C1orf122, KIFC3, MAL, ARRDC1, SASH1, TMEM101, DCAF16, SPTLC3, PRMT1, CIAO3, PSMG2, PDHA1, CGREF1, TOR1AIP2, WDR54, CCAR2, PCID2, USP48, NANS, FANCL, DGAT1, TBC1D22B, ATP1B1, CCDC66, HSPH1, TTC17, FBP1, OLIG2, SYNM, SPRED3, MMS19, TUBA3D, CATSPERT, CYBA, ANAPC11, AUNIP, PITPNA, TRAT1, DALRD3, YIPF2, GTF2I, OAS1, ARL8A, POLR3H, TEPSIN, CFAP157, WDR6, PKD2L2, TM2D3, DDTL, FARSB, ZNF3, ANGEL2, TCP1, KAT5, HERPUD2, SKIC2, CIDEB, POLR2J, WDR38, CCDC9B, SARNP, NAB2, SOX30, AHCTF1, MROH8, PLPP1, NMB, SLC6A6, TAF6, SLC35B1, H1-10, TADA1, SNAI3, PRR3, IL17RC, ZNF232, FUZ, FANCG, NPC1, COX15, ZSWIM7, TCF7L2, APOM, KHNYN, MICA, NCKAP1, ATP6V0E1, ZFP28, ATG9A, DNASE1L1, ANGPTL2, ZC3H12C, LYSMD3, GPANK1, YPEL2, HDAC3, DAG1, SGSH, HSD17B1, PLXND1, COG5, GPR45, HIC1, EEA1, ST6GALNAC6, ZSCAN2, TYROBP, PDXDC1, METTL25, ISYNA1, CCDC73, UBASH3A, ARHGAP18, MTRF1L, HNRNPUL1, RHOBTB2, SP140L, CES2, MSMP, CSTPP1, LRIG1, PIGF, UCHL5, ATG5, GPR68, LYST, HEATR5B, RNASEH2C, DLGAP5, LIN28A, NEURL1, MEA1, SRRM5, ATP5MK, FEM1C, SLC35G2, PTGDR2, CLPTM1L, SLIT1, ZC3H11A, GNG3, APOL1, LOXL3, SEC16A, RASA2, RACK1, MED21, PSMC3IP, CNOT2, SYNGR2, ATOSB, TREML2, S1PR4, FGD1, ARHGAP45, QPCTL, PRKAG1, USP32, FAM219B, WIPI2, UBXN11, RNF19B, MTERF4, ZNF84, RXFP2, CCDC85C, PARP14, IRAK1BP1, WIPI1, SPOUT1, GUSB, TXNRD2, ZACN, FSD2, HCFC1R1, DNPEP, HIGD1B, ZNF460, PDE2A, GOSR2, CDKN2A, FUCA2, KMO, TRMT112, FBXO31, POLR3D, VAMP3, TBCK, ANAPC13, IRAG2, MCMDC2, PTPN14, PDAP1, RASGRP4, CCNT1, CD72, DDB2, TEX10, SPCS3, OVCH2, POLD2, PET100, ACD, ACADVL, SERPINF1, SDE2, DLEC1, AP3B2, SMYD4, LIMK1, APC2, IRGQ, BRF1, RAD23A, MFSD11, ERCC5, MATR3, MRPS18C, DHX30, GFM2
Column: 41586_2019_1236_MOESM3_ESM.xlsx-S19__RVI_RE-Attribute
Caption: We followed **1**  This file contains Supplementary Tables 1-29 and 32-40 – see Supplementary Information document for full descriptions

Genes (931): CALU, DGKE, SHTN1, PRKACB, ZNF138, KLF5, FCRL3, PLEKHA3, TLR8, RBM5, COPZ1, SLC35A3, DMXL2, MS4A6A, SMARCC1, ABL2, BAG6, LYAR, BST1, CEP162, EEPD1, TM9SF1, SAXO6, C9orf72, STK35, EVPL, IL13RA1, BBS2, DVL3, CFAP97, RAB18, PEAK1, SLC49A4, PLAA, SPATA2, TBCC, STAT2, SLC25A11, POMGNT1, TAGLN2, ZDHHC3, CSNK1A1, BTN3A3, RXRA, TTC7B, FGD4, SIRT2, BLTP3B, LDAH, SOS2, POLR1D, BICDL1, MIA2, PDE2A, RAB3GAP1, KIF3A, TTC3, MYO9A, VPS8, OGDH, TXNIP, RNF130, ING3, LARP4, RAB2B, SMARCAD1, EIF3E, CREBRF, GRIN2A, FXN, VPS36, WIPF1, HSP90AA1, ZEB2, JMJD6, IPO9, RPL31, DICER1, FNBP1, CFAP119, IDS, ZNF714, TTC21A, H3C1, IER3, CARD6, DBI, NMI, EIF1AD, RRP15, MCM4, DOCK11, APBB1, ZNF827, PPIP5K1, NOLC1, PSMB2, USO1, FKBP2, POLR2F, PARP3, PLCH1, CDK5RAP3, SBNO1, PIM3, THRA, FIZ1, CD247, RAD18, TMED9, ADAM10, SRSF5, IFI44L, PSMC2, PPP1R8, PMCH, RBM27, SYNGR3, SRSF11, ZFYVE26, LRFN1, COPS5, B2M, UFC1, ANTXR2, SPECC1L, GAB1, IL27RA, PALD1, PIK3AP1, WRAP73, TRAPPC10, KIAA0040, TRIB1, DYRK1A, HDC, MYBPC2, CXADR, HELZ, CDC14A, WAS, ANK3, RECK, PHACTR2, DNAJB14, DRAM2, FRY, LRRC8C, CDK16, HSPA8, MALT1, CNBP, SMG5, MBD2, LYZ, TIGIT, PABIR1, SRFBP1, PAK6, NLRP3, ZNF41, DENR, CCDC7, PRDM10, IFIH1, ABHD13, LIMA1, HIPK1, DUOXA1, ZNF701, TPCN2, ATP10D, SETD2, MTSS2, MAMSTR, POU6F1, RPL36, DUSP10, CTAGE9, THAP6, ARID4A, DDX18, PTMS, TLE3, VIPAS39, ING2, STXBP4, CLN3, TMBIM6, ZNF548, KLHL15, MUL1, ACADSB, SRP72, WARS1, C12orf57, MEGF9, PIK3R4, ITGA4, MTR, CTSS, TMF1, STK11IP, PHF21A, NUP133, UQCRB, PRUNE2, SAP30, PDS5A, SLC38A1, PTPRF, SGMS1, OAS3, TRPM6, C1orf162, TP73, ETNK1, C1QTNF9B, MCTP2, PTCH1, SEMA4F, FRS2, TOPBP1, N4BP2, FOXN2, PHB1, DYNC1LI1, ARHGAP23, CDC42, FGFRL1, NSMAF, AMZ2, ZMAT1, FBXO28, SEC22B, DLG3, TCFL5, CYP2U1, ZNF395, ETV6, CLEC9A, SLC39A9, SLC39A8, SERPINA1, SOSTDC1, BHMT, ATP5MC2, KLRD1, CD44, CFLAR, TMEM109, TAF3, DGLUCY, FBXW7, ZFP36L1, ATP7A, GTF2A1, GDAP2, TPT1, TMEM135, ABHD3, NF1, HNRNPL, TEP1, COX18, PRPF19, CD8A, ZMIZ1, CRPPA, ISG20, GNG5, MYOM2, ZNF628, MRAS, CCDC47, DNAAF9, H3-3B, MYADM, CCPG1, DCUN1D1, BCL2, USP15, CASK, MTPAP, ARHGAP10, SOX30, PSD3, SEC24A, NECTIN1, NBEAL1, INSIG1, UBP1, GGPS1, IER2, RNF44, EOMES, TRAK1, ADAR, SEL1L, MAN1A2, SMAD2, HINT3, PKHD1L1, DDX52, MERTK, CLCN7, AEN, ARFGAP1, TSLIG2, ACHE, LYSMD3, RFX5, ADGRG1, SIPA1, SSR3, TSG101, ARL2BP, DDX3X, RHOA, EXOC4, LRIG2, NUFIP2, ATP11C, TES, SNX10, OSBPL8, PTAR1, CUL3, PYCARD, BIRC6, DDX1, CD180, OTULINL, VANGL1, NHLRC3, AKAP11, TOP1, IKZF2, ADARB1, APH1A, FAM131B, RINT1, APC, PPP1R12B, KMT2D, PDIA6, PGPEP1, AARS1, MAP3K4, DBF4B, APOLD1, RP2, AK2, ERBIN, ITPRIP, MDK, ICAM2, RHBDF2, PPP2R5C, NUDT21, SLAMF7, MAP3K2, SLC35E1, AQR, APIP, KCNA3, EIF4B, STAT4, APLP2, PHTF2, IRF2BP2, RALGDS, GPN1, PORCN, HCLS1, TBK1, ZSCAN26, ZNF146, ST8SIA4, TCF4, ZNF385A, HMGA1, NUS1, CKAP5, MYCL, ZNF326, TFAP4, PPP1R15A, KLF12, PAK1, SHISA9, PEX13, ATP5MG, RAPGEF1, AGAP1, MEGF8, STIM2, SNCA, FAM227A, PRKCE, CNDP2, IFNGR1, PARP1, ACSL1, ATXN7L3B, ARPC2, RNF20, PLEKHB2, UPF2, GFPT1, ZBTB44, PLEKHA2, TP53, NSUN4, ZNF777, ADCY10, PRMT2, DDR1, CYP1A2, DEF6, ABLIM3, SIRPB1, IER5, CTPS2, EPN2, HNRNPK, NUP153, FAM13B, TCF7L2, ABCA1, PPP1R11, HNRNPC, CEP70, TAF7, BACH1, LRIF1, QRICH1, NACA, C19orf38, POLR3A, BIRC2, NCALD, PPP2R5E, PPARGC1B, BAG5, PLCB1, TMEM43, GOLIM4, PRSS16, PSMD3, SUPT16H, PPP1CB, SYT11, PRSS50, CUL1, USP28, PABPC4, ABCG1, ANKZF1, FKTN, H3C7, RNF145, GPCPD1, ITGAD, SMG6, FBXL5, GOLGA4, WAPL, PSMD6, NCK1, POLDIP3, ZNF532, TTLL5, MCF2L2, SLC9A1, STAT5B, TDRD7, POLE3, CHCHD7, AGO1, BCL9L, CNOT10, HOPX, NIBAN1, CPSF6, SDF2, PDGFRB, BCLAF1, ATXN2, FASTK, USP2, BTN2A1, HERC1, STK17B, ALDH16A1, PCBP1, FNIP1, DLG1, DDX5, LST1, ARFGAP3, USP8, RNASEK, CYRIB, PCDH1, NIPA1, CLHC1, VCAN, SPOPL, ANTXR1, CLPB, SREK1, KBTBD11, PLEKHA8, ASAP1, ZBTB26, USP16, MCCC2, UBD, CISD3, SURF4, ATXN1L, C2CD2, PHKA2, S100A10, MGAT4A, WDR90, ADPRH, RRP7A, FZD1, TPR, GPR171, FERMT3, CYGB, ABLIM2, KIAA1755, KIAA0586, SPAG9, SRRM1, DDX11, SLC13A5, SMAD7, CREG1, TAOK2, SPATA13, MIDN, ZNF274, CKAP2, KCTD12, ECH1, MYO1A, ARHGAP5, RBBP6, EXOC7, UCK1, MTCL3, PPARD, AGFG1, AAK1, HNRNPUL2, NCOA6, MARK4, IKZF1, SYNJ1, PROSER1, PPCDC, CA5B, SLC9A6, SLC20A1, DDX23, GPR107, ZKSCAN1, RCL1, CBFB, WIPF2, ANKRD52, PRRC2C, PDE1B, PTGES, MLLT3, UBE4A, CHD4, ELAVL3, MARCO, QKI, RLIM, MUCL3, UBR2, WDR35, PPP1R1A, ZBTB22, ITPK1, EMC3, NXPE3, SLC16A7, PKP4, ARL5A, GID8, TENT4B, CBX5, LRRK2, VSIG10L, TREM1, CNTLN, LAPTM4A, DESI1, C5orf24, RAB8B, RNF14, CNPY3, DAPK1, WDHD1, LAMP2, MAPKAPK3, PREPL, LSM8, LPXN, USP25, PAPOLA, BECN1, ADAM8, SERPINE1, SLC15A4, DUSP3, MED14, FAM222B, TRPS1, MAP3K7, VIRMA, BPNT2, KDM5A, R3HDM1, MON2, ZXDB, ENOSF1, NR1H2, PDE4B, GNAI3, EHD1, ZNF582, ZNF618, ZMAT2, SYNE1, MBD5, U2SURP, EMB, PRPF40A, JMY, SUN2, AP4E1, SGF29, LPP, SLC6A16, ZDHHC20, PNPLA8, FIGNL1, CHST15, PNPO, CDH4, WBP11, GTF3C4, NRAS, MTMR9, PAPOLG, MICAL2, MATR3, CANT1, ZNF74, PHF3, CEBPB, FARSB, RHOH, UBAP2L, MANBA, NEK4, CYBB, BZW1, METTL9, FASN, TBC1D14, TNRC6A, COQ7, DNTTIP2, MTMR4, ABRACL, MNDA, GABARAPL1, PLEKHO1, ARHGAP11A, OPHN1, MX1, BCOR, TBC1D2B, EPS15, TPK1, AHR, HERC4, TRAPPC8, TMEM184B, APOL6, DAXX, SLC2A3, NLRC3, RHOT1, NFKBIA, GOLGA5, C9orf78, IQGAP1, SLFN12L, RNF125, COPB2, KAT6A, RAB27A, AMMECR1L, ARHGAP12, ACSL6, SERTAD2, GOLPH3, EPC1, RIPK3, SERPINB8, ARHGEF17, SYNJ2BP, SRGAP3, CDKN1B, COPS7A, C1orf159, ARHGEF10L, NOL9, EXPH5, HS3ST3B1, RAB5B, HNRNPDL, PICALM, DUSP12, RBMX, CHURC1, IL5RA, INO80D, MORC3, IFT88, POLE4, PARVB, CLASP1, IFNAR1, CAGE1, ALAS1, LIN7A, SNRPD2, ZNF490, OSBPL3, EPC2, GPATCH8, TRIM37, ASCC3, TMEM63C, ZNF738, CYTIP, CYP4V2, PIGO, AGTPBP1, ATF7, TUBGCP5, PIP5K1A, AHCYL2, ATF2, SUCLG2, UBL3, TRPM7, P2RY2, ACOX2, LMBRD1, DUSP2, CD93, TMEM170B, TMEM59, AGBL5, RBM7, AAMDC, NOTCH2, COG7, CANX, ACACB, UBE3B, ZC3HAV1, RFC2, DYNC1LI2, VPS13A, ACD, ARPC3, AHCYL1, GRIK4, PRKCB, THOC6, CPAP, PHLDB2, NELFE, SS18L1, TBC1D13, KPNA4, DCTN4, CAT, LCP1, EFTUD2, AKAP9, TRAF3IP2, IL1RAP, JUP, THRAP3, DGKK, LCMT2, TXNRD1, EFHD2, MAML2, DNAJC8, GTF3C1, SLC43A3, ACTR2, S1PR1, CREB3L2, TARS1, RANBP2, NHS, CXCR4, SEC63, DOK3, DELE1, JAKMIP2, DDX3Y, TOP3B, PRKAG2, PAFAH1B2, NAMPT, PTPRC, MCPH1, HDAC1, TIGAR, MPLKIP, MSI2, PIEZO2, PRP4K, RELN, UBXN10, SREK1IP1, GCLC, RPS4Y1, SH2D1A, JAK2, JRKL, RAP1GAP, CREB5, OTUD5, SETD3, PNPLA4, ZNF638, IPO8, KCTD1, ETV1, S100A9, HMGCL, IL17B, GDPD5, B3GNT2, PRMT5, COL14A1, EPB41L2, RAN, SLBP, EPHA4, DSEL, URI1, SLC25A5, RALGPS1, WDR33, CRY1, HADHB, C3orf62, WDR13, CAMTA1, SPPL2A, EMC8, LCOR, CACNG8, PNPLA6, CD2AP, ZNF780B, HNRNPA2B1, LDHA, TM9SF2, LILRA1, RAB29, MTCL2, DNAJC15, AMPD2, NAB1, CSGALNACT2, C11orf71, IL16, ACVR1, API5, ERCC4, PRPF38B, LAMB3, PLPBP, ARMCX4, RAD50, MYO1D, SEH1L, UGGT2, RELB, MTMR3, TNRC18, NAPB, SRSF1, MTO1, NKIRAS2, MYOF, H1-3, ANKRD36, SLU7, TRIP11, ENSA, ANP32E, YEATS2, ZCCHC8, SPIB, GSK3B, VPS11, DLG5, FOXRED2, EIF4A2
Column: 41586_2019_1236_MOESM3_ESM.xlsx-S22_Imz_clusters-Cluster_1
Caption: We followed **1**  This file contains Supplementary Tables 1-29 and 32-40 – see Supplementary Information document for full descriptions

Paper: PMC6666404 (part 2 of 4)
